Source: Rummagene, which extracts columns of genes from supplementary tables. Genes are given as human symbols even where the study used another organism, and not in the table's order.

Genes (6): OPA1, RPGRIP1, ADGRV1, PCDH15, USH2A, CNGB3
Column: fgene-12-647400.nxml--Gene
Caption: panel testing. As described in the Materials and Methods section, six deleterious deep-intronic variants (**Table 1**)  Patient variant informationADGRV1c.14661+717A>GUSH2Ac.8682-654C>GOPA1RPGRIP1c.2367+82A>GCNGB3c.1663-1205G>APCDH15c.3998+3,023 T>G

Paper: PMC7960924
